Paper: PMC10917582
Gene lists read by software from the paper's tables and supplementary files (Rummagene). Names were converted to human gene symbols, whatever the organism studied; row order is not kept.

Column: ECE3-14-e11127.nxml-TABLE_A2-Gene
Genes (15): ADAMTS14, FAM168A, HYDIN, MAPK14, NIN, PDE1A, RBKS, RYK, SEZ6, SHANK3, SLC47A1, TMEM163, TXN, UQCC5, VSTM2B

Column: ECE3-14-e11127.nxml-TABLE_A3-Gene
Genes (22): APEH, FAM168A, FOLH1, HSPB6, HYDIN, KNL1, LARGE1, LRP4, MAPK14, MTREX, NLK, PGS1, PKP4, PLXNA1, RAB6A, RANBP3L, RPTOR, RYK, SCNN1G, SOCS3, SOX5, TRMT61A

Column: ECE3-14-e11127.nxml-TABLE_A4-Gene
Genes (11): ACYP2, ARIH2, CEP135, CFAP77, COX10, ENG, GRAP, GUCA1A, NXPE4, PKP4, RNASEH1

Column: ECE3-14-e11127.nxml-TABLE_A5-Gene
Genes (17): CD63, FCF1, GUCA1A, HPCAL1, HSPB6, KCNK10, MINK1, MST1R, PARD6B, PGS1, PHYH, PRKCZ, RIMS2, SCNN1G, SOCS3, TIE1, ZCCHC3
